Paper: PMC4598704
Gene lists read by software from the paper's tables and supplementary files (Rummagene). Names were converted to human gene symbols, whatever the organism studied; row order is not kept.

Column: animals-05-00382.nxml--Gene_Symbol
Caption: of any of the examined genes in cultured bovine endometrial cells (p > 0.05, **Table 6**)  Effects of different concentrations of urea on the mRNA expression of selected genes in bovine endometrial cells with or without 100 ng/mL LPS for 24 h #S100A8+HSPA5IGF1RIL17RBBRINP1CRISPLD2
Genes (11): ACBD5, BRINP1, CRISPLD2, FOXG1, IGF1R, IL17RB, RBKS, S100A8, SCAP, SLC10A1, SRRM2

Column: animals-05-00382.nxml--Gene
Genes (6): BRINP1, CRISPLD2, HSPA5, IGF1R, IL17RB, S100A8
